Source: Rummagene, which extracts columns of genes from supplementary tables. Genes are given as human symbols even where the study used another organism, and not in the table's order.

Genes (33): GTF2F1, CYP1A1, CYP1A2, GTF2F2, UGT1A5, GSTM1, CYP1B1, TAF4, SMARCA4, ARNT, TAF6, AR, SP1, CCNT1, KISS1, PPARA, CYP17A1, CREB1, AHRR, TBP, TP53, DAP3, MYC, GSTCD, RB1, KISS1R, RELB, NR2F1, SRC, BMAL1, ARNT2, NEDD8, XPO1
Column: ehp.1205278.nxml--Gene
Caption: were selected, along with the number of genotyped and included SNPs, is shown in **Table 1**  Numbers of SNPs genotyped and passing the inclusion criteria, among 46 candidate genes and two intergenic regionsAHRRAIP/ARA9/XAP2ARNTAhRHSP90p23/PTGES3ARNTLCCNT1DAP3ESR1/ER-aGTF2F1GTF2F2HIF1A/MOP1NCOA1/SRC1/RIP160NCOA2/SRC2NEDD8NR2F1NRIP1/RIP140RB1RELA/NFKB3SMARCA4SP1SRCTAF4TAF6TBPXPO1ARCREB1ERB/ESR2GR/NR3C1GSTCDGSTM1MYCPPARARELBUGT1A5CYP1A1CYP1A2CYP1B1TP53ARNT2CYP17A19q31.2, region 19q31.2, region 2LIN28bGPR54KISS1TotalGWAS, genome-wide association studies. See “Methods” for additional information on gene selection.

Paper: PMC3546349
